Source: Rummagene, which extracts columns of genes from supplementary tables. Genes are given as human symbols even where the study used another organism, and not in the table's order.

Genes (13): SMARCC1, WDR77, KAT5, HTATIP2, PARK7, NCOA3, SMARCA4, FHL2, PKN1, KDM1A, NCOA2, NCOA1, EP300
Column: elife-28482-supp3.docx-1-Supplementary_File_3B_Ingenuity_Pathway_Analysis_categories_associated_with_coregulator-dependent_AR_target_gene_sets
Caption: associated with cancer; cell growth (specifically of CaP cells), death and movement, lipid metabolism (**Supplementary file 3**)  Ingenuity pathway analyses on AR target gene signatures

Genes (17): KDM1A, SMARCA4, NCOA2, EP300, CTNNB1, PKN1, WDR77, STAT3, PARK7, CAV1, NCOA3, BAG1, NCOA1, KAT5, HTATIP2, SMARCC1, FHL2
Column: elife-28482-supp3.docx-2-Supplementary_File_3C_Ingenuity_Pathway_Analysis_canonical_pathways_associated_with_coregulator-dependent_AR_target_gene_sets
Caption: associated with cancer; cell growth (specifically of CaP cells), death and movement, lipid metabolism (**Supplementary file 3**)  Ingenuity pathway analyses on AR target gene signatures

Genes (76): CACNB3, TLE5, CALU, AGPAT2, ABI2, BMERB1, AGR2, BPTF, ARF4, ANKH, AKAP12, AMIGO2, ABCC4, ACAD8, ATP1B1, BTG2, BARD1, ABCC1, C1orf21, APPBP2, CALD1, CBX1, ALDH1A3, ANXA4, ALDH4A1, AQP5, ADAM9, ACTG2, ATF3, AIF1, C1orf116, CAMKK2, AZGP1, ABHD2, BMPR1B, AMD1, APOD, ARL4D, CA12, CCDC85B, CCL5, ASRGL1, AFF3, ABCG1, B4GALT1, ALCAM, CALCRL, AP2S1, ARHGAP11A, KIAA0930, ALDH2, AR, APP, SPATC1L, B2M, ATF7, C4B, ACHE, BMPR1A, ATP11A, ATP2B4, C9, ACAT1, CBLB, SPRYD7, ADARB1, ATAD2, EFCAB11, ANTXR1, ACAT2, ACSL3, ADD3, AP1B1, BCHE, BTD, ANXA2
Column: elife-28482-supp1.docx-1-Supplementary_File_1B_Genes_identified_with_2-fold_change_in_expression_in_response_to_androgen_exposure
Caption: 15 k gene expression oligoarray was developed to assess simultaneously expression of these genes (**Supplementary file 1**)  Design of oligoarray, overview of AR target genes studied, and overview of coregulators considered for analysis.(A) Overview of genes included in custom Agilent oligoarray Rows, categories of genes included on 8 × 15K custom Agilent oligoarray. Columns, Number of genes identified for inclusion on the array, and number of genes for which Agilent catalogue probes were available for inclusion. (B) Overview of 452 AR target gene signature Gene name, HUGO gene symbol; FC, fold change (C) Overview of coregulators considered, prioritized and withheld for analysis A PudMed search for papers that contain the terms ‘AR’ and ‘CaP’ in their title and/or abstract was performed. Abstracts fulfilling these criteria were screened for reference to coregulator function, and if so, full-length papers were reviewed individually to verify description of a bona fide AR-associated coregulator. Left to right: Column 1: 181 coregulators for which literature search was done. Column 2: 51 coregulators for which differential protein expression has been reported in CaP when compared to benign prostate (yes entries). Column 3: 22 coregulators for which differential expression in CaP correlated with aggressive disease, and were analyzed in Figures 4–6 (yes entries). Column 4: 18 coregulators for which siRNA-mediated silencing did not affect AR expression, CaP cell morphology or CaP cell survival and were included in final analyses (yes entries)

Genes (39): CXCR4, CD59, CRY1, CNP, CXADR, CDKL5, CLDN12, CDH3, CREBBP, CTNND1, CUX1, COX17, COL5A2, COLEC12, CITED1, CROT, CTBP1, CLDN8, COPS7A, CD4, CCNG2, CRAT, CLK2, CPS1, CYP3A7, CTH, CTSB, CDK8, CFHR4, CSH1, CREB3L2, CCNF, CLGN, ACKR3, CREM, CYP1A2, CD302, CDC6, CIRBP
Column: elife-28482-supp1.docx-2-

Genes (39): ETV1, DHCR24, DDX6, DLX1, ELL2, FERMT2, ERO1A, FADS1, DPYSL2, ELF3, ENPP5, FABP3, DHRS2, FGL2, DNM1L, FASN, EDA, EPHA3, DNAJC3, EIF3I, DDB2, FAS, FKBP5, CCN1, EPS8, EXT1, FBXO38, DBI, DLG4, ERBB2, DDC, EFNA5, ENO2, EAF2, FLOT2, DDR1, DNAJB9, ESR2, F2RL1
Column: elife-28482-supp1.docx-3-

Genes (39): FSTL1, GPC1, FOLH1, HES6, GLRX2, GTF2I, GSR, H2AZ1, GRB14, HBG1, HERC3, GUSB, FN1, FMO5, GPI, GRB2, GTF2E1, GNB4, GSTM3, GNL1, GREB1, GRB10, GALK2, FMOD, HES1, GCSH, GCLM, GCG, FUT8, HIBADH, GALNT3, GLUD1, GATA2, HERC1, GSTT2, GLIPR1, GOLPH3, GOLIM4, GUCY1A1
Column: elife-28482-supp1.docx-4-Unnamed_0

Genes (258): MAPKAPK3, MTMR9, RUNX2, ZNF174, PGM3, JADE2, MAPK6, NFIA, PTPRR, STK39, TNFAIP8, PCTP, SLC26A2, RAB4A, PPP1CB, MRPS27, SREBF1, PKIB, ID1, SYNJ1, SDC4, SELENOP, PCSK6, SLC15A2, KRT19, MAPT, SELENBP1, HSPA2, MDK, RAB6A, NPAT, SCNN1A, JUP, KRT18, PTEN, MAP2K4, SNTA1, SEC24D, PPFIBP1, PHLDA2, ST3GAL1, HMGN3, MANEA, NUCB2, ST6GALNAC1, NCKAP1L, PRAME, SSR3, HMGCR, TCL1A, ZNF76, SGK1, LONRF1, RHOU, PTPN11, MXI1, PCDH1, PIK3R1, PLPP1, PRKCA, SI, MPRIP, PRKAA1, LMAN1, NEFL, ROR1, NR4A1, FYRD1, ID2, RALB, UBE2B, PAK2, SERPINB5, MYOZ1, STXBP1, UAP1, SOCS2, LRRFIP2, INPP5D, RCAN1, SEC24A, XPA, TWIST1, S100A11, SDHA, MICAL1, TRIM45, MAPK8, TMPRSS2, SSBP2, TXNIP, WASF3, PPM1K, PSMA6, RAB27A, SMAD6, MMP13, HIVEP3, SOX4, SLC38A2, MYB, ITGAV, PNRC1, NET1, MAN2B1, HSPA8, PDE7A, PDE6A, HLA-E, TRIM36, SLC12A1, SLC31A2, SERP1, IL1RN, TRIM35, NBL1, UBE2V1, NFKBIA, IQGAP2, TARP, MCM7, SORD, ECI2, ST7, SEC61B, SERPINI1, PPIC, HOMER2, ZNF133, PMAIP1, PTCH1, NPC1, TNFAIP3, LRBA, MATN2, MYLK, KCNJ2, RAD9A, NAT1, SUSD6, NAIP, MUC20, TNRC6B, IDE, KDELR2, VCL, HPGD, KDELR3, HOXB13, SPDEF, NIPSNAP3A, LRRN1, SDK1, NUDT4, ORM1, SNX25, NPPC, PSMD8, TPD52, UBE2V2, RPS6KA1, SNRK, PTPN21, NKX3-1, ODC1, MPHOSPH9, WWTR1, SEMA5A, PDIA5, SLCO1B3, IGF1, SMS, PDE4A, RELN, IGF2, KLF4, IDH1, RBM6, MAK, HSD17B14, MEF2A, MAPRE2, HOXC9, NFIX, PTPRM, TLE1, KLF5, JADE3, LIG1, HOXC13, PURA, SMARCD3, INPP4B, PAM, KRT6C, ZIC2, OPRK1, OTUD4, SCN1B, KLK3, UGT2B15, PEG3, MYO1B, TBC1D1, PHLDB2, XPC, SMAD7, RLN2, SASH1, ID3, SYTL2, MERTK, LGALS8, TRPS1, SNAP25, NFKB1, LSS, MAP4K1, RNASE4, SMARCC2, KLK2, SLC16A6, LIFR, KRT8, NCOA2, MPZL1, PPP2CB, RPS6KA3, SLC22A1, MAF, MALT1, SAP18, SRP19, INPP5A, KLK4, STK17B, PAK1IP1, LRRC31, SERPINB10, IDI1, PRKD1, INHBB, MYC, PCDH11X, LAMC1, PLCB4, PGC, SSR1, MID1, INSIG1, ST13, THRA, LAT2, OSR2, NDRG1, PEPD, PMM2, TFPI
Column: elife-28482-supp1.docx-5-Unnamed_0

Genes (181): SUMO1, FLNA, RAD54L2, HEY2, PPARGC1A, RNASEL, CDC25B, EFCAB6, ARID1B, TRIP4, ARHGDIA, MKRN1, PKN1, NRIP1, SMARCC1, KAT2B, PTPA, SENP1, NSD2, KDM1A, HDAC7, SRA1, MAK, COPS2, TAGLN, KHDRBS1, SFRP1, NCOA3, XRCC6, PIAS2, APPL1, USP26, CBX1, PTEN, PSMC3, NCOR2, KAT5, PIAS3, CCND1, CHD8, RBM14, RB1, RACK1, CDK6, PRDX1, UBA3, CDC37, UBE2L3, SRCAP, FHL2, CREBBP, FKBP4, UXT, VAV3, TRIM68, APPBP2, TSG101, ACTN4, PLAGL1, DDC, HIP1, RAD9A, NCOA6, MAGEA11, HIPK3, PIAS1, EHMT2, ZMIZ1, CTDSP2, BRCA1, AATF, RCHY1, CASP8, UBE2I, PNRC1, UBE3A, TNK2, NCOA1, PARK7, TRIM24, ETV1, XRCC5, RANBP9, DDX5, TAF1, HTATIP2, POU4F1, CDC25A, SMARCA2, KDM3A, STUB1, RPS6KA1, JUND, TLE5, SUMO3, SMAD3, ARRB2, PAWR, ATAD2, PIAS4, SVIL, TOB2, KDM5B, DDX17, PSMC3IP, SMARCE1, TGFB1I1, NELFCD, NSD1, CCNE1, PA2G4, ZNF318, ANP32A, GSK3B, CTNNB1, SMARCA4, PATZ1, CARM1, KDM4C, SIRT1, NCOA2, MAPK15, PPP1CC, NCOR1, TCF4, GAK, PRMT1, PSPC1, DNAJB1, PAK6, STAT3, USP10, EP300, LATS2, CALCOCO1, BRCA2, PXN, SFPQ, DYRK1A, KAT7, TMF1, HNRNPA1, TOB1, RAN, ACTN2, DCAF6, CAV1, PRPF6, RBAK, DNAJA1, ZMIZ2, RNF14, NCOA4, ARID1A, RNF6, PELP1, HSPA4, RNF4, HELZ2, HEY1, GSN, HSP90AA1, NONO, SGTA, FKBPL, SMARCD1, ARID5A, FKBP5, BAG1, PRKDC, MED1, MDM2, MACROD1, TGIF1, SART3, PSIP1, GLI2, YY1, WDR77, SUMO2, SORBS3
Column: elife-28482-supp1.docx-6-Unnamed_0

Genes (7): WDR77, PGAM5, AR, GNB4, RAB27A, AGR2, HES6
Column: elife-28482-fig6-data1.docx-0-siRNA; elife-28482-fig6-data1.docx-1-siRNA; elife-28482-fig6-data1.docx-2-siRNA; elife-28482-fig6-data1.docx-3-siRNA; elife-28482-fig6-data1.docx-4-siRNA; and 3 more
Caption: potential loading differences, blots were stripped and reprobed with an antibody targeted at β-actin. **Figure 6—source data 1**  Summary of p-values for data presented in Figure 6.For panels A, C, D, and E, p-values were derived using welch two sample t-test. Values are compared to those obtained from the control siRNA group with changes considered significant at p<0.05. For panel B, p-values are derived using paired t-test. The fold change in values obtained after R1881 treatment is calculated for each siRNA group and values for specific siRNA groups are compared to those derived from the control siRNA group. Changes are considered significant at p<0.05

Paper: PMC5608510
